Source: Rummagene, which extracts columns of genes from supplementary tables. Genes are given as human symbols even where the study used another organism, and not in the table's order.

Genes (12): APC BRAF GNAS KRAS MLH1 MYC NIPA2 NOTCH1 NRAS TET2 TP53 ZFHX3
Column: alm-45-3-279.nxml-Table_2-Gene

Genes (22): CALR CDKN2A CTNNB1 FGFR3 FGFR4 IKZF1 KDM6A KMT2C KRAS MAP2K1 MPL MYCN PARP4 PTPRT RAD51B RET SP140 SPOP TERT THSD7B TP53 WDR74
Column: alm-45-3-279-supple1.pdf-6-Unnamed_0

Genes (22): ARAF AURKA CCND1 DNMT3A EGFR FLT3 GNAQ GRM7 IDH2 IRF4 JAK1 JAK3 KMT2D LRP1B MYH13 NKX3-1 PDGFRA PTEN RHOA SPEF2 SRSF2 TSHR
Column: alm-45-3-279-supple1.pdf-6-Unnamed_1

Genes (22): ALK AR BRCA2 CCNE1 CDK6 CHD1 CYLD ERBB3 FAT3 FGFR1 FOXP1 GNAS KIT NF1 NRAS PKP4 PLEKHS1 PRDM1 SETBP1 SYNE3 VHL ZNF462
Column: alm-45-3-279-supple1.pdf-6-Unnamed_2

Genes (19): ABI3BP ABL1 APC CDH1 CDK12 CDK4 CEBPA FGFR2 MED12 MET MYC NFE2L2 RAF1 RB1 ROS1 RUNX1 SMAD4 TENT5C TRAF3
Column: alm-45-3-279-supple1.pdf-6-Unnamed_3

Genes (16): APC CCND1 FGFR3 FLT3 FOXP1 MCL1 MDM4 MTOR MYC NIPA2 NKX3-1 NRAS RB1 STK11 TET2 TP53
Column: alm-45-3-279-supple1.pdf-31-Gene

Genes (37): AKT1 APC ARAF ARID1A BRAF BRCA1 BRCA2 CALR CCND1 CDH1 CDKN2A CEBPA DNMT3A GNAS JAK3 KDR KIT KRAS LRP1B MCL1 MED12 MET MLH1 MYC NIPA2 NOTCH1 NRAS PTEN RAF1 ROS1 SCN11A SMO STK11 TET2 TP53 USP6 ZFHX3
Column: alm-45-3-279-supple1.pdf-32-Unnamed_0

Genes (27): CCNE1 CD274 CDK4 CSF1R CTNNB1 ERBB2 ESR1 FBXW7 FGFR1 FGFR3 FGFR4 FLT3 FOXP1 IRF4 MAP2K1 MAP2K2 MDM4 MYD88 MYH13 NFE2L2 NKX3-1 NPM1 PARP4 RAD51B RB1 SPOP TRAF3
Column: alm-45-3-279-supple1.pdf-33-MTOR

Genes (68): AKT1 APC ARAF ARID1A ASXL1 BRAF BRCA1 BRCA2 CALR CCND1 CCNE1 CD274 CDH1 CDK4 CDKN2A CEBPA CSF1R CTNNB1 DNMT3A EGFR ERBB2 ERBB4 ESR1 EZH2 FAT3 FBXW7 FGFR1 FGFR4 GNAS IRF4 JAK3 KDR KIT KMT2C KRAS LRP1B MAP2K1 MAP2K2 MED12 MET MLH1 MTOR MYC MYD88 MYH13 NFE2L2 NIPA2 NOTCH1 NPM1 NRAS PARP4 PTEN PTPRE RAD51B RAF1 ROS1 SCN11A SMAD4 SMO SPOP TET2 TP53 TRAF3 U2AF1 USP6 XPO1 ZFHX3 ZNF718
Column: alm-45-3-279-supple2.xlsx-Table_S3-Unnamed_1

Genes (13): APC BRAF GNAS KRAS MLH1 MYC NAAA NIPA2 NOTCH1 NRAS TET2 TP53 ZFHX3
Column: alm-45-3-279-supple3.xlsx-Table_S6-Supplemental_Data_Table_S6_Simple_correlation_analysis_between_recurrently_altered_genes_and_clinicopathologic_characteristics

Paper: PMC11996693
